Gene lists read by software from the paper's tables and supplementary files (Rummagene). Names were converted to human gene symbols, whatever the organism studied; row order is not kept.

Genes (2099): AACS, AAMDC, ABCA6, ABCA8, ABCA9, ABCC8, ABCC9, ABCF1, ABCG1, ABHD3, ABL1, ABLIM2, ABLIM3, ABTB2, ACAP2, ACAP3, ACAT1, ACER3, ACKR1, ACSL1, ACSS3, ACTB, ACTG1, ACTR2, ACVR1, ADAM10, ADAM12, ADAM22, ADAM23, ADAM28, ADAMTS1, ADAMTS17, ADAMTS19, ADAMTS5, ADAMTS9, ADAMTSL3, ADARB2, ADCY2, ADCY3, ADCY8, ADD3, ADGRB3, ADGRD1, ADGRE2, ADGRG1, ADGRL2, ADGRL3, ADIPOR2, ADM, ADRA1A, AEBP1, AFF1, AFF2, AFF3, AGAP1, AGBL1, AGBL4, AGMO, AGO3, AHNAK, AIDA, AIG1, AK3, AK5, AKAP10, AKAP12, AKAP13, AKAP6, AKIRIN1, AKT3, ALAD, ALCAM, ALDH1A1, ALDH7A1, ALDOA, ALOX5, ALPK1, ALPL, AMD1, AMER2, AMOTL1, AMPH, ANAPC16, ANGEL2, ANGPT2, ANGPTL1, ANK2, ANK3, ANKRD30BL, ANKRD36, ANKRD36B, ANKRD36C, ANKRD44, ANKRD52, ANKRD55, ANKS1A, ANKS1B, ANKS3, ANKUB1, ANLN, ANO2, ANO4, ANO8, ANOS1, ANP32A, ANTXR1, ANXA2, AP2S1, APBA2, APBB2, APOD, APOE, APP, AQR, ARAP2, ARCN1, ARFGEF3, ARGLU1, ARHGAP10, ARHGAP15, ARHGAP18, ARHGAP21, ARHGAP24, ARHGAP26, ARHGAP29, ARHGAP31, ARHGAP32, ARHGAP42, ARHGAP44, ARHGAP5, ARHGAP6, ARHGEF4, ARID2, ARID4B, ARL15, ARL17A, ARL17B, ARL4C, ARNT2, ARPP19, ARPP21, ARRB1, ASAP1, ASCC3, ASIC2, ASNS, ASPNAT, ASRGL1, ASTN1, ASTN2, ASXL2, ATCAY, ATF6, ATP10B, ATP10D, ATP11A, ATP13A3, ATP13A4, ATP1A2, ATP1B1, ATP1B3, ATP2B1, ATP2B2, ATP6V0E1, ATP8A1, ATP8A2, ATP8B1, ATP9A, ATRNL1, ATXN1, AUTS2, AVEN, B2M, B3GAT2, B3GLCT, B4GALNT3, B4GALT5, BABAM2, BACE2, BACH1, BACH2, BAIAP2, BAIAP2L1, BANF1, BASP1, BAZ1A, BAZ2B, BBS2, BCAS1, BCAS3, BCCIP, BCL2, BCL2L13, BCL6, BCR, BDNF, BDP1, BEX1, BEX3, BICC1, BMAL2, BMP1, BMP2K, BMP5, BMPER, BNC2, BRD10, BRD9, BRI3, BRINP1, BRINP2, BRINP3, BSG, BST2, BTBD3, BTBD8, BTBD9, BTG1, BTG2, C1QB, C1R, C1RL, C1S, C1orf162, C1orf21, C2CD5, C2orf69, C3, C3orf70, C7, CA10, CA13, CA2, CA3, CA5B, CAB39, CABP1, CACNA1A, CACNA1B, CACNA1D, CACNA1E, CACNA2D1, CACNA2D3, CACNB2, CACNB4, CACNG2, CACNG3, CACNG8, CADM2, CADPS, CADPS2, CALD1, CALM1, CALN1, CAMK1D, CAMK2A, CAMK2B, CAMK2D, CAMK2N1, CAMK4, CAMKK1, CAMKMT, CAP2, CAPZB, CARHSP1, CARMIL1, CARNS1, CBLN2, CBLN4, CBR4, CCBE1, CCDC18, CCDC191, CCDC80, CCDC85A, CCDC88A, CCDC92, CCK, CCND3, CCNI, CCNL1, CCPG1, CCSER1, CD163, CD36, CD53, CD55, CD59, CD63, CD82, CDC14B, CDC37L1, CDC42, CDC42BPA, CDH10, CDH11, CDH12, CDH13, CDH18, CDH19, CDH2, CDH6, CDH8, CDH9, CDHR3, CDIP1, CDK14, CDK17, CDK19, CDK5RAP2, CDKL1, CDKL5, CDYL, CEBPB, CEBPD, CEBPZ, CECR2, CELF2, CELF4, CELF5, CEMIP, CENPC, CENPP, CEP126, CEP170, CEP192, CEP70, CERS4, CERS6, CFAP97, CFH, CFL1, CFLAR, CHCHD2, CHCHD3, CHD4, CHD5, CHD9, CHGA, CHI3L1, CHIC2, CHKA, CHL1, CHN1, CHN2, CHPT1, CHRM2, CHRM3, CHRM5, CHST10, CHST11, CHST15, CHST3, CHST9, CHSY1, CHSY3, CIITA, CIRBP, CLASP2, CLASRP, CLDN11, CLDND1, CLIC4, CLIP4, CLMP, CLOCK, CLSTN2, CLSTN3, CLU, CLVS1, CMIP, CMSS1, CMTM5, CMTM7, CMTM8, CNDP1, CNKSR2, CNKSR3, CNOT6L, CNP, CNST, CNTN1, CNTN4, CNTN5, CNTN6, CNTNAP2, CNTNAP3, CNTNAP4, CNTNAP5, COA4, COBL, COBLL1, COG5, COL11A1, COL18A1, COL19A1, COL21A1, COL24A1, COL4A1, COL4A2, COL4A5, COL5A2, COL6A2, COL8A1, COLEC12, COX20, COXFA4, CPEB3, CPEB4, CPLANE1, CPLX2, CPM, CPNE4, CPNE5, CPNE8, CPQ, CREB3L2, CREB5, CREM, CRH, CRIM1, CRISPLD2, CRLF3, CRYAB, CRYBG3, CSDE1, CSGALNACT1, CSMD1, CSMD2, CSMD3, CSNK1A1, CSRNP3, CSRP1, CST3, CTNNA1, CTNNA2, CTNNA3, CTNND2, CTSC, CUL1, CUL3, CUX1, CX3CR1, CXADR, CXCL14, CXXC4, CYFIP2, CYP1B1, CYRIA, CYRIB, DAAM1, DAAM2, DAB1, DACH1, DAZAP2, DCAF6, DCC, DCLK1, DCLK2, DCN, DCUN1D4, DDIT4, DDX1, DDX10, DDX3Y, DDX5, DENND2A, DENND3, DENND4A, DENND5A, DEPTOR, DGKB, DGKG, DGKI, DGKZ, DHRS4L2, DHX36, DIAPH2, DIP2B, DIP2C, DIS3L2, DISC1, DLC1, DLG2, DLGAP1, DLGAP2, DLL4, DMD, DNAAF9, DNAH11, DNAH6, DNAJB6, DNAJC1, DNAJC6, DNASE1, DNHD1, DNM1, DNM3, DOCK1, DOCK10, DOCK11, DOCK2, DOCK3, DOCK4, DOCK5, DOCK6, DOCK7, DOCK8, DOCK9, DOK6, DOP1A, DPH6, DPP10, DPP6, DPYD, DSCAM, DSCAML1, DSE, DST, DSTN, DTNA, DTNBP1, DUSP1, DYNC1I1, DYNLL1, DYNLL2, DYSF, DZANK1, E2F3, EAF2, EBF1, ECE1, ECHDC2, EDIL3, EEF2K, EEIG2, EFNA1, EFNA5, EFR3A, EGFR, EGR1, EID1, EIF1, EIF2AK4, EIF3E, EIF4A2, EIF4G3, ELAPOR2, ELAVL1, ELAVL3, ELF1, ELL2, ELMO1, ELOVL5, ELP2, EML1, EML6, EMP1, EMSY, ENC1, ENDOD1, ENO2, ENOSF1, ENOX1, ENPEP, ENPP2, EPAS1, EPB41, EPB41L2, EPB41L3, EPB41L4A, EPB41L4B, EPB41L5, EPC1, EPG5, EPHA3, EPHA4, EPHA6, EPHA7, EPS8, ERBB4, ERBIN, ERC2, ESRRG, ETS2, ETV1, ETV5, ETV6, EVA1C, EXOC6, EXOC6B, EXT1, EYA1, EYS, F11, F13A1, F3, FAF1, FAM110B, FAM13A, FAM13C, FAM168A, FAM171A1, FAM177B, FAM193A, FAM81A, FANK1, FAT3, FBLN1, FBLN7, FBN1, FBXL17, FBXL2, FBXL7, FBXO11, FBXO16, FBXO31, FBXO36, FBXO38, FBXW7, FCGBP, FCGR2A, FER1L6, FEZ2, FGD2, FGD4, FGF12, FGF14, FGFR3, FHIP1A, FHL2, FHOD3, FILIP1L, FKBP5, FLOT1, FLRT2, FMN1, FMN2, FMNL2, FMO2, FNBP1, FNDC3A, FNDC3B, FOLH1, FOS, FOXO1, FOXO3, FOXP1, FRAS1, FRMD3, FRMD4A, FRMD5, FRMD6, FRMPD4, FRYL, FSD1L, FSTL4, FSTL5, FTH1, FTL, FTO, FUT8, FUT9, FXR1, FYB1, FYN, GAB1, GABBR2, GABRA1, GABRA2, GABRB1, GABRB2, GABRB3, GABRD, GABRG3, GAD2, GADD45B, GALC, GALNT1, GALNT13, GALNT14, GALNT17, GALNT18, GALNT2, GALNTL6, GANC, GAPDH, GAPVD1, GAREM1, GDAP1, GFAP, GFOD1, GGT5, GHR, GIPC1, GIT1, GK, GK5, GLCCI1, GLCE, GLDN, GLUL, GMDS, GNA12, GNA13, GNAI1, GNAO1, GNAQ, GNAS, GNB1, GNG2, GNG4, GNG7, GNPTAB, GOLGA4, GOLGA8A, GOLM1, GPATCH2, GPC5, GPCPD1, GPHN, GPM6A, GPM6B, GPNMB, GPR137C, GPR155, GPR158, GPRC5A, GPX4, GRAMD1C, GRAMD2B, GRB2, GREB1L, GRIA1, GRIA2, GRIA3, GRIA4, GRID2, GRIK1, GRIK2, GRIK3, GRIN1, GRIN2A, GRIN2B, GRIP1, GRK3, GRM1, GRM3, GRM5, GRM7, GRSF1, GSAP, GSG1L, GSN, GSTP1, GTF2E2, GUCY1A2, GULP1, H2AC6, H2AZ1, H2BC18, H3-3B, HACD2, HAMP, HAPSTR1, HAVCR2, HBP1, HCK, HCLS1, HCN1, HCRTR2, HDAC4, HDAC7, HDAC9, HECTD1, HECTD2, HECW1, HECW2, HERC1, HERPUD1, HGF, HHAT, HHIP, HIBCH, HIF1A, HIF3A, HILPDA, HIP1, HIPK2, HIVEP2, HIVEP3, HK1, HLA-A, HLCS, HLF, HMGN3, HNRNPDL, HNRNPF, HNRNPL, HNRNPM, HOMER1, HOOK2, HP1BP3, HPCAL1, HPSE2, HRH1, HS3ST2, HS3ST4, HS3ST5, HS6ST3, HSD17B12, HSP90AA1, HSP90AB1, HSPA1A, HSPA1B, HSPB1, HSPH1, HTR1E, HTRA1, HYDIN, IARS1, ICA1, ICA1L, IDS, IFI16, IFITM2, IFITM3, IFNGR2, IFRD1, IGFBP2, IGFBP4, IGFBP5, IGFBP7, IGSF11, IKZF1, IL17RA, IL18, IL1R1, IL1RAP, IL1RAPL1, IL1RAPL2, IL3RA, IL4R, IL7, ILRUN, IMMP2L, INPP4A, INPP4B, INPP5D, INSIG1, INSR, INTS4, INTS6, INVS, IQCJ-SCHIP1, IQGAP1, IRAG1, IRAK3, IRS2, ISCU, ISYNA1, ITFG1, ITGA10, ITGA5, ITGA7, ITGA8, ITGA9, ITGAV, ITGB3BP, ITGB8, ITGBL1, ITIH5, ITM2B, ITM2C, ITPR2, ITSN1, IVNS1ABP, IWS1, JAK2, JAK3, JAKMIP1, JAKMIP2, JAM3, JAZF1, JDP2, JPH4, JUND, KALRN, KANK1, KANK2, KANSL1, KANSL1L, KAT2B, KATNIP, KAZN, KBTBD12, KCNAB1, KCNB1, KCNB2, KCNC1, KCNC2, KCNC3, KCND2, KCND3, KCNE4, KCNH1, KCNH7, KCNH8, KCNIP1, KCNIP4, KCNJ2, KCNJ3, KCNJ6, KCNK13, KCNK2, KCNMA1, KCNMB1, KCNMB4, KCNQ3, KCNQ5, KCNT2, KCTD1, KCTD16, KCTD20, KCTD8, KDM4B, KDM5D, KDM6A, KHDRBS2, KHDRBS3, KIAA0930, KIAA1217, KIF13A, KIF16B, KIF19, KIF1B, KIF2A, KIF5C, KIFC2, KIRREL3, KIT, KLF12, KLF6, KLHL32, KLHL4, KLHL42, KNOP1, KRR1, KSR1, KSR2, LAMA2, LAMA4, LAMB1, LAMC1, LAMC3, LANCL1, LAPTM4A, LARGE1, LARP4, LARS1, LAT2, LATS2, LCA5, LCORL, LCP2, LDB2, LDB3, LDLRAD3, LDLRAD4, LEF1, LEMD3, LENG8, LEPR, LGI1, LGI3, LHFPL2, LHFPL3, LHFPL6, LHX6, LIFR, LIMCH1, LIMK2, LIMS1, LINGO1, LINGO2, LMNTD1, LMO3, LMO4, LMTK2, LNX1, LONRF2, LPAR1, LPAR6, LPP, LRFN2, LRFN5, LRMDA, LRP1B, LRP8, LRRC28, LRRC37A2, LRRC37A3, LRRC4C, LRRC7, LRRC8B, LRRFIP1, LRRK2, LRRN2, LRRTM3, LRRTM4, LSAMP, LUC7L3, LUZP1, LUZP2, LY6H, LY86, LYN, MACF1, MACIR, MACROD2, MAGI1, MAGI2, MAGI3, MAK, MALSU1, MAML2, MAN1A1, MAN1A2, MAN2A1, MAP1B, MAP2, MAP2K1, MAP2K6, MAP3K14, MAP3K2, MAP3K8, MAP4, MAP4K3, MAP7, MAPK1, MAPK10, MAPK8IP3, MAPK9, MAPKAPK5, MAPT, MARCKSL1, MAST3, MAST4, MATCAP2, MBOAT2, MBP, MCC, MCF2L, MCF2L2, MCTP1, MCTP2, MDGA2, ME1, ME2, MED9, MEF2C, MEGF11, MEPE, MET, MFAP3, MFSD1, MFSD11, MGAT4A, MGAT4C, MGAT5, MGLL, MGST1, MICAL2, MICAL3, MID1, MKNK1, MLIP, MLLT3, MMP16, MMP17, MMRN1, MOB3B, MOBP, MOK, MORC1, MORF4L2, MPPED2, MPZL1, MRPL19, MRPS16, MRPS5, MRPS7, MRTFB, MS4A6A, MSI2, MSMO1, MSN, MSRA, MT-ATP6, MT-CO1, MT-CO2, MT-CO3, MT-CYB, MT-ND1, MT-ND2, MT-ND3, MT-ND4, MT-ND5, MT1A, MT2A, MTDH, MTFR1, MTHFD1L, MTUS2, MTX3, MYBPC1, MYCBP2, MYH10, MYL6, MYL9, MYO16, MYO1D, MYO1F, MYO5A, MYO6, MYOF, MYRIP, MYT1L, NAA15, NAA16, NAALADL2, NADSYN1, NAF1, NAIP, NALCN, NALF1, NAMPT, NAV1, NAV2, NAV3, NBEA, NBEAL1, NBPF26, NCALD, NCAM1, NCAM2, NCEH1, NCK2, NCOA1, NCOA7, NDFIP2, NDRG2, NDST1, NDST3, NDUFAF6, NDUFS1, NDUFS5, NEBL, NECAB1, NEDD4L, NEDD9, NEFL, NEGR1, NELL1, NELL2, NETO1, NETO2, NF1, NFASC, NFATC2, NFE2L2, NFIA, NFIB, NFIC, NFKB1, NFKBIA, NFU1, NFYA, NGEF, NHS, NIBAN1, NID1, NIM1K, NIN, NIPAL2, NKAIN2, NKAIN3, NKTR, NLGN1, NLGN4X, NLGN4Y, NLK, NLRP1, NMNAT2, NNMT, NOP10, NOP58, NOVA1, NPAS3, NPIPB5, NPRL3, NPSR1, NPY1R, NQO2, NR2F2, NRCAM, NRDC, NRG1, NRG3, NRGN, NRP1, NRP2, NRXN1, NRXN3, NSF, NSFL1C, NSMAF, NTM, NTNG1, NTNG2, NTRK2, NTRK3, NUCKS1, NUFIP2, NUMB, NUPR1, NWD2, NXPH2, OAF, OLFM1, OLFM3, OLIG1, OMG, OPCML, OSBPL10, OSBPL1A, OSBPL3, OSBPL5, OSBPL6, OSMR, OSTC, OTUD7A, OXR1, P2RX7, P2RY12, P4HA1, PABPC1, PACRG, PACRGL, PACS1, PACSIN2, PADI2, PAG1, PAK2, PAK3, PALD1, PALM2AKAP2, PAM, PAN3, PAPOLA, PAQR8, PARD3, PARD3B, PARP14, PARP8, PARP9, PBX1, PCBP3, PCCA, PCDH10, PCDH11X, PCDH11Y, PCDH15, PCDH7, PCDH8, PCDH9, PCLO, PCMT1, PCSK1N, PCSK2, PCSK6, PDE10A, PDE1A, PDE1C, PDE2A, PDE3A, PDE3B, PDE4B, PDE4D, PDE4DIP, PDE5A, PDE8A, PDE8B, PDGFD, PDGFRB, PDK4, PDLIM1, PDS5A, PDS5B, PDXDC1, PDZD2, PDZRN4, PEBP1, PEG10, PELI1, PELI2, PEX5L, PGBD5, PGM2L1, PHACTR1, PHACTR2, PHC2, PHF21B, PHKB, PHLDB1, PHLDB2, PHLPP1, PHYHIP, PHYHIPL, PHYKPL, PI4KA, PIAS1, PIAS2, PIBF1, PID1, PIGU, PIK3AP1, PIK3R1, PIM3, PIN4, PIP5K1A, PIP5K1B, PITPNC1, PITPNM2, PKD2, PKP2, PLA2G4A, PLAGL1, PLCB1, PLCB4, PLCG2, PLCL1, PLD1, PLD5, PLEKHA1, PLEKHA5, PLEKHA7, PLEKHG1, PLEKHH1, PLEKHH2, PLP1, PLPP1, PLPP3, PLPP4, PLPPR1, PLSCR1, PLXDC2, PLXNA4, PMP2, PMP22, PMS1, PNISR, PNRC1, POLR2F, POU2F1, POU2F2, POU6F2, PPA1, PPARD, PPARGC1B, PPFIA2, PPFIBP1, PPM1B, PPM1E, PPM1H, PPM1L, PPP1CB, PPP1R13B, PPP1R9A, PPP2R2A, PPP2R2B, PPP2R2C, PPP2R3C, PPP2R5C, PPP3CA, PPP4R2, PPP6R3, PRDM11, PRDX1, PRELID2, PRELP, PREPL, PREX1, PREX2, PRICKLE1, PRKACB, PRKAG2, PRKAR1B, PRKAR2B, PRKCA, PRKCB, PRKCD, PRKCE, PRKD1, PRKD3, PRKG1, PRKN, PRKX, PRMT2, PRMT8, PRNP, PRPF40A, PRR16, PRR5L, PRRX1, PRTFDC1, PSAP, PSD3, PSEN1, PSMC2, PSMD5, PSME4, PSTPIP2, PTCH2, PTCHD4, PTGDS, PTGES3, PTGR1, PTK2B, PTMA, PTN, PTPN13, PTPN2, PTPN5, PTPRC, PTPRD, PTPRE, PTPRG, PTPRJ, PTPRK, PTPRM, PTPRN2, PTPRO, PTPRR, PTPRT, PTPRZ1, PUM3, PVALEF, PWWP2A, PYGL, QDPR, QKI, R3HDM1, R3HDM2, RAB10, RAB11A, RAB1A, RAB24, RAB27B, RAB2A, RAB31, RAB37, RAB3A, RAB3C, RABEPK, RABGAP1L, RAC1, RALGAPA1, RALGAPA2, RALGPS2, RALYL, RAMP1, RAMP3, RANBP3L, RAP1B, RAP1GAP, RAP1GAP2, RAP1GDS1, RAPGEF5, RARB, RASA1, RASA2, RASA3, RASAL2, RASGEF1C, RASGRF1, RASGRF2, RASGRP1, RASSF2, RASSF4, RB1, RBFOX1, RBFOX3, RBM26, RBM47, RBM6, RBMS1, RBMS3, RBPJ, RBPMS, RCAN1, RCAN2, RCSD1, RDH10, REL, RELL1, RELN, RERG, RETREG1, RFTN1, RFTN2, RFX4, RFX7, RGMA, RGR, RGS12, RGS16, RGS6, RGS7, RHBDF2, RHOB, RHOBTB3, RHOJ, RIMBP2, RIMKLB, RIMS1, RIMS2, RIN2, RIN3, RIT2, RLF, RNASE10, RND3, RNF111, RNF115, RNF13, RNF138, RNF144A, RNF144B, RNF145, RNF149, RNF150, RNF152, RNF216, RNF220, RNF24, ROBO1, ROBO2, ROR1, RORA, RORB, RPAP3, RPH3A, RPL10, RPL14, RPL15, RPL19, RPL23A, RPL28, RPL41, RPL6, RPRD2, RPRM, RPS16, RPS2, RPS23, RPS25, RPS27A, RPS28, RPS4X, RPS6, RPS6KA2, RPS6KA3, RPS6KA5, RPS8, RRBP1, RSBN1L, RSF1, RSPO3, RTN3, RUNDC3B, RUNX1, RUNX2, RUSC2, RXFP1, RYR2, S100PBP, S1PR1, SAMD12, SAMD4A, SAMHD1, SASH1, SAT1, SATB2, SBF2, SCAF11, SCAI, SCAMP5, SCD, SCD5, SCFD2, SCIN, SCLT1, SCN1A, SCN2A, SCN3A, SCN8A, SCN9A, SCRG1, SCUBE3, SDCCAG8, SDHB, SDK1, SEC14L1, SEC16B, SEC61A1, SEC62, SELENOP, SELENOW, SEMA3A, SEMA3B, SEMA3C, SEMA3E, SEMA5A, SEMA6A, SEMA6D, SERPINB9, SERPINE2, SERPING1, SERTAD1, SESN1, SESTD1, SET, SETBP1, SETD4, SEZ6L, SFMBT2, SGCD, SGCZ, SGIP1, SGK1, SGMS1, SGPP2, SH3D19, SH3GL2, SH3GL3, SH3KBP1, SH3PXD2B, SH3RF1, SH3RF3, SH3TC1, SHANK2, SHC3, SHISA5, SHISA9, SHOC1, SHPRH, SHROOM4, SHTN1, SIDT1, SIK2, SIK3, SIMC1, SIPA1L1, SIRPA, SKAP2, SLA, SLAIN1, SLC11A1, SLC12A2, SLC16A1, SLC16A12, SLC17A7, SLC1A1, SLC1A2, SLC1A3, SLC1A7, SLC20A2, SLC22A15, SLC22A23, SLC22A3, SLC24A2, SLC24A3, SLC25A27, SLC25A37, SLC25A6, SLC26A7, SLC27A4, SLC2A13, SLC2A3, SLC35F1, SLC35F3, SLC35F4, SLC38A11, SLC38A2, SLC39A10, SLC39A11, SLC39A14, SLC41A2, SLC44A1, SLC44A5, SLC48A1, SLC4A10, SLC6A1, SLC6A12, SLC7A11, SLC7A2, SLC7A8, SLC8A1, SLC8A3, SLC9A6, SLC9A9, SLC9B2, SLCO1A2, SLCO2B1, SLIT1, SLIT2, SLMAP, SMAD3, SMAD5, SMAD9, SMAP1, SMAP2, SMG1, SMIM14, SMTN, SMU1, SMURF1, SMYD3, SNAP23, SNAP25, SNAP91, SNCA, SND1, SNTG1, SNX2, SNX31, SNX9, SOBP, SOCS2, SOD1, SOD2, SON, SORBS1, SORBS2, SORCS1, SORCS3, SORL1, SORT1, SOX5, SOX6, SP100, SPAG7, SPARC, SPARCL1, SPATA6, SPATS2L, SPDYE16, SPDYE2, SPHKAP, SPIDR, SPOCK1, SPOCK2, SPOCK3, SPP1, SPPL2A, SPPL3, SPRED1, SPRED2, SPRY2, SPTAN1, SPTBN4, SPTLC2, SRCIN1, SRGAP1, SRGAP2, SRGAP2B, SRGAP2C, SRGAP3, SRGN, SRP14, SRP54, SRPK1, SRPX2, SRRM3, SRRM4, SRSF10, SRSF3, SRSF5, SRSF7, SSBP2, SSH2, SSTR2, ST13, ST18, ST3GAL6, ST6GAL1, ST6GAL2, ST6GALNAC3, ST6GALNAC5, ST7, ST8SIA3, ST8SIA5, STAG1, STAG2, STAT3, STAT5B, STAU2, STEAP4, STIM1, STK3, STK32A, STK32B, STK4, STK40, STMN1, STMN2, STMN4, STOM, STOX2, STRBP, STT3B, STX12, STXBP1, STXBP5, STXBP5L, SUB1, SULF1, SULT1C4, SUN2, SUSD4, SUSD6, SV2B, SVIL, SVOP, SWAP70, SWT1, SYN2, SYN3, SYNDIG1, SYNE1, SYNE2, SYNGR1, SYNJ1, SYNM, SYNPR, SYP, SYT1, SYT12, SYT14, SYT17, TAB2, TACC1, TAF1, TAF1D, TAF3, TAF7, TAFA1, TAFA2, TAFA5, TANC1, TANC2, TANK, TAOK3, TAP1, TARBP1, TASOR, TBC1D1, TBC1D14, TBC1D16, TBC1D19, TBC1D8, TBX15, TBXAS1, TCF12, TCF4, TCF7L1, TEAD1, TECPR1, TEFM, TENM2, TENM3, TENM4, TERF2IP, TESK2, TET3, TF, TFDP2, TFPI, TGFB1, TGFBR1, TGFBR2, TGFBR3, THBS1, THEMIS, THRB, THSD7A, THSD7B, THUMPD2, THY1, TIAM1, TIAM2, TIMM23B, TIMP3, TJP1, TJP2, TLE5, TLR2, TMC1, TMEFF2, TMEM108, TMEM123, TMEM131L, TMEM132B, TMEM132C, TMEM132D, TMEM163, TMEM176B, TMEM178A, TMEM178B, TMEM196, TMEM232, TMEM255A, TMEM41B, TMEM59, TMEM63A, TMOD1, TMPRSS5, TMSB10, TMSB4X, TMTC2, TNFAIP8, TNFRSF10D, TNFRSF1B, TNIK, TNKS2, TNPO1, TNR, TNRC6C, TNS1, TNS2, TNS3, TOGARAM2, TOP1, TOP6BL, TPD52L1, TPM1, TPRG1, TPST1, TRAF3, TRHDE, TRIM13, TRIM2, TRIM5, TRIM9, TRIOBP, TRPC3, TRPC4, TRPC5, TRPM2, TRPM3, TRPM7, TRPS1, TSC22D1, TSC22D3, TSC22D4, TSHZ2, TSLIG2, TSPAN14, TSPAN5, TTC28, TTC3, TTC7A, TTLL7, TUBA1A, TUBB2A, TUBGCP2, TULP3, TXNIP, TXNRD1, TYMP, TYW1, UACA, UBA6, UBB, UBE2D3, UBE2Z, UBE4B, UBR1, UBR3, UCHL1, UGCG, UMAD1, UNC13A, UNC13C, UNC5C, UNC5D, UNC79, UNC80, USH1C, USP12, USP15, USP24, USP53, USP9X, USP9Y, UST, UTRN, UTY, UVRAG, VAPA, VAT1L, VCAN, VEGFA, VGF, VIM, VMP1, VOPP1, VPS13C, VPS45, VPS50, VPS54, VPS8, VSIG4, VSTM2L, VTI1A, VWC2, VWC2L, WASF1, WASF2, WDFY3, WDFY4, WDPCP, WDR17, WDR20, WHAMM, WIPF3, WNK2, WSB1, WWOX, WWP1, WWP2, WWTR1, XKR4, XKR6, XRN2, XYLT1, YAF2, YAP1, YWHAH, YY1AP1, ZBED5, ZBTB16, ZBTB20, ZBTB38, ZBTB43, ZBTB44, ZC3H13, ZC3H14, ZC3H8, ZC3HAV1, ZEB1, ZEB2, ZER1, ZFAND3, ZFHX3, ZFHX4, ZFP30, ZFP36, ZFPM2, ZFX, ZFYVE16, ZFYVE28, ZHX2, ZIC1, ZMAT1, ZMYND8, ZNF318, ZNF365, ZNF385B, ZNF385D, ZNF397, ZNF521, ZNF529, ZNF536, ZNF565, ZNF608, ZNF675, ZNF704, ZNF708, ZNF780B, ZNF804A, ZNF804B, ZNF83, ZNF846, ZNF91, ZNG1E, ZNRF3, ZSWIM6
Column: table_s4_ddaa182.xlsx-SupplementalTable4-GeneSymbol
Caption: X chromosome inactivation gene XIST upregulated in astrocytes from females (Supplementary Material, Fig. S3, **Supplementary Material, Table S4**)  Click here for additional data file

Paper: PMC7566321
